Paper: PMC11794050
Source: Rummagene, which extracts columns of genes from supplementary tables. Genes are given as human symbols even where the study used another organism, and not in the table's order.

Column: fendo-15-1371498.nxml-Table_1-Protein
Genes (28): ADM B3GAT3 CBLN4 CCL16 CD300E CNTN5 CPE CREB3L4 CST7 DKK1 EDAR ENTPD1 FAM151A FN1 FUT5 GFRAL MAN2B2 MANBA MBL2 MGP OLFM1 PGLYRP2 RNASE1 RSPO3 SHANK3 SHMT1 TMEM106B VEGFA

Column: Table1.xlsx-Table_S1-Unnamed_1
Genes (748): ACE ACHE ACP1 ACP5 ACP6 ADA2 ADAM12 ADAM19 ADAM22 ADAM23 ADAMTS13 ADGRE2 ADH4 ADH5 ADH7 ADIPOQ ADM AFM AFP AGT AHSG AKR1A1 AKR1B1 AKR1C1 AKR7A2 ALCAM ALDH3A1 ALPG ALPP AMY1A AMY2B ANG ANGPTL1 AOC1 AP1G2 APCS APMAP APOA1 APOA5 APOB APOBEC3G APOF APOH APOL1 ARFIP1 ARHGAP1 ARSB ART3 ART4 ASAH2 ASIP ASPH ASPN ATP1B2 AZU1 B3GALT6 B3GAT3 B3GLCT B3GNT8 B4GALT1 B4GALT2 B4GALT6 BCAN BOC BPI BPIFA2 BPIFB1 BPNT2 BST1 BTD BTNL8 C1QC C1QL1 C1QTNF3 C1QTNF5 C1RL C1orf56 C3 C4BPA C5 C7 C9 CA1 CA10 CA13 CA3 CA6 CA8 CACNA2D3 CALCOCO2 CAPG CASP3 CBLN1 CBLN4 CBR1 CBR3 CCDC126 CCL14 CCL15 CCL16 CCL18 CCL23 CCL25 CCL27 CCL3L1 CCL4 CCL4L1 CCL5 CCL8 CCN2 CCN4 CCN5 CCN6 CCNH CD14 CD177 CD200R1 CD209 CD274 CD300A CD300C CD300E CD33 CD48 CD55 CD59 CD5L CD7 CD8A CDCP1 CDH11 CDNF CDON CEL CFH CFHR1 CFHR4 CFHR5 CFI CHI3L1 CHIT1 CHL1 CHRDL2 CHST12 CHST9 CKM CLEC11A CLEC12A CLEC1B CLEC3B CLEC4C CLIC5 CLMP CLN5 CLPS CNDP1 CNP CNTFR CNTN1 CNTN2 CNTN4 CNTN5 CNTNAP2 COCH COL15A1 COL18A1 COL6A1 COLEC12 CP CPA4 CPB1 CPB2 CPM CPNE1 CPQ CPXM1 CPZ CREB3L4 CREG1 CRELD1 CRHBP CRISP2 CRISPLD2 CRLF1 CROT CRP CRTAC1 CRTAM CRYZ CSF1 CSF2RB CSGALNACT2 CST1 CST2 CST3 CST4 CST5 CST6 CST7 CTRB1 CTSB CTSC CTSD CTSF CTSH CTSS CXCL10 CXCL11 CXCL16 CXCL6 CYB5D2 CYTL1 DCBLD2 DEFA1 DEFB1 DEFB104A DKK1 DKK2 DKK3 DLK1 DLL1 DNAJC30 DNER DPEP1 DPP7 DPT DSC2 DSG2 DUT DYNLL2 EBI3 ECH1 ECM1 EDAR EFEMP1 EGF EGFR EMILIN3 ENDOU ENPP5 ENPP7 ENTPD1 ENTPD5 EPHA2 EPHB2 EPHB6 ERAP1 ERAP2 ERLEC1 ERO1B ESAM ESD EVA1C F10 F11 F13B F7 FABP1 FAH FAM151A FAM171B FAM20A FAM3B FAM3D FBLN1 FCER2 FCGR2B FCGR3B FCN1 FCN2 FCN3 FCRL1 FCRL3 FCRL4 FCRL6 FETUB FGF19 FGF2 FGFBP3 FGFR3 FGL1 FKBP7 FLRT2 FLRT3 FLT4 FMOD FN1 FOLH1 FRZB FSTL1 FSTL3 FTCD FUT3 FUT5 FUT8 GAA GALNT16 GALP GDF15 GDI2 GFRA1 GFRA2 GFRAL GGH GHR GKN2 GLCE GLO1 GLRX2 GLTPD2 GNLY GNMT GNPTG GNRH2 GP1BA GP5 GP6 GPC1 GPC5 GPNMB GPX7 GRAMD1C GRN GSN GSTA1 GSTM3 GSTO1 GSTP1 GZMM H6PD HAVCR2 HBZ HDGF HDHD2 HGF HGFAC HIBCH HP HPGDS HPSE HPX HS6ST1 HSD17B14 HSP90B1 HSPB1 IBSP ICAM1 ICAM5 ICOSLG IDO1 IDUA IFI16 IFNAR1 IFNLR1 IGDCC4 IGF2R IGFBP5 IGFBP7 IGFLR1 IGLL1 IL10RB IL11RA IL12B IL12RB2 IL15RA IL16 IL17RA IL17RB IL17RD IL18 IL18R1 IL18RAP IL1R1 IL1R2 IL1RAP IL1RN IL22 IL23R IL27RA IL34 IL36R IL5RA IL6ST IL7 IL7R IL9 INPP5B ISG15 ISLR2 ITIH2 ITIH5 JAM3 KDR KIAA1549L KIAA2013 KLK10 KLK13 KLK7 KLK8 KLRB1 KNG1 KYAT3 LAG3 LAMC2 LANCL1 LBP LCT LEAP2 LECT2 LEPR LGALS2 LGALS3 LGALS3BP LGALS4 LGALS9 LGMN LHB LILRA3 LILRA4 LILRA5 LILRA6 LILRB1 LILRB2 LILRB5 LIPN LMAN2L LMNB1 LPA LRIG3 LRP11 LRP12 LRP8 LRPAP1 LRRC15 LRRC4C LRRN1 LSAMP LY86 LY9 LYVE1 MAN1A2 MAN1C1 MAN2B2 MANBA MANEA MANF MANSC1 MANSC4 MAPK13 MAPKAPK2 MATN4 MBL2 MCAM METTL24 MFAP2 MFGE8 MGAT2 MGAT4B MGP MIA MMEL1 MMP1 MMP10 MMP12 MMP2 MMP7 MMP8 MMP9 MPO MRC2 MSMB MTHFS MTRF1L MXRA7 MYORG NAAA NAGK NAGPA NCAM1 NCAM2 NCR1 NEGR1 NELL1 NEO1 NFASC NID2 NLGN2 NMB NMRAL1 NOG NPNT NPPB NPTX1 NPTXR NPW NQO1 NQO2 NRP1 NRP2 NT5C NTM NTN1 NTN4 NTNG1 NTRK3 NUDT12 NUDT9 OAF OAS1 OBP2B OLFM1 OLFM2 OLR1 ORM1 OSCAR OSMR OXT PAM PATE4 PCBD1 PCDH9 PCOLCE PCOLCE2 PCSK1 PCSK7 PCSK9 PCYOX1 PDCD1LG2 PDCD5 PDE5A PDGFD PDGFRB PDIA3 PDIA5 PDLIM4 PEAR1 PEBP1 PENK PF4V1 PGLYRP1 PGLYRP2 PGM1 PI3 PIANP PIGR PIP PKDCC PLA2G2A PLA2R1 PLAT PLAU PLAUR PLEKHA7 PLG PLXNA1 PLXNB2 PLXNC1 PNLIPRP2 POFUT1 POFUT3 POGLUT1 POGLUT3 POMGNT2 POSTN PPA1 PPID PPIE PPIL1 PPT1 PRCP PRDX6 PREP PROK2 PRSS22 PRSS57 PRTN3 PRXL2A PSAP PSAPL1 PSG3 PSG4 PSMB1 PTGDS PTGFRN PTGR1 PTHLH PTN PTPRU PXDN PYY PZP QDPR QPCT QPCTL QSOX1 QSOX2 RAB6B RARRES1 RARRES2 RBP4 RECQL REG1A REG3G REG4 RELT RET RETN RFESD RGMA RGMB RIDA RMDN1 RNASE1 RNASE2 RNASE3 RNASE4 RNASE6 RNPEP ROR1 RPN1 RRM2B RSPO3 RSPO4 RTN4R S100A4 S100A7 SCARF1 SCARF2 SCG3 SCUBE1 SECTM1 SELL SELP SELPLG SEMA3C SEMA3E SEMA3G SEMA4C SEMA4D SEMA5A SERPINA1 SERPINA11 SERPINA3 SERPINA4 SERPINE2 SERPINF1 SERPINF2 SFRP4 SFTPB SHANK3 SHBG SHMT1 SIGLEC12 SIGLEC14 SIGLEC6 SIGLEC7 SIGLEC9 SIRPA SIRPB1 SIRPG SLAMF7 SLITRK3 SMOC1 SMPD1 SNCA SOD3 SPARCL1 SPATA20 SPINK1 SPINK2 SPINK5 SPINK6 SPINT2 SPINT3 SPOCK2 SPOCK3 SPON1 SPON2 SRL ST3GAL1 ST3GAL6 ST6GALNAC6 SULT2A1 SVEP1 SWAP70 TAPBPL TCN1 TCN2 TEK TEPSIN TF TFF1 TFPI TGFB1 TGFBI THBS2 THBS4 THSD1 TIE1 TIMP2 TIMP3 TIMP4 TIRAP TMEM106B TMEM132A TMEM132C TMEM132D TMEM190 TNFAIP6 TNFRSF10B TNFRSF11A TNFRSF19 TNFRSF6B TNFSF15 TPSB2 TPST1 TPST2 TREM1 TREM2 TREML1 TREML2 TXNDC15 TYMP TYRO3 UBASH3B UCMA UGT1A6 ULBP3 UNC5C UNC5D UROS UST UXS1 VAV1 VEGFA VEGFC VIT VSIR VWA2 VWC2 WARS1 WFDC1 WFDC5 WFIKKN1 WFIKKN2 XCL1 XXYLT1 ZG16B

Column: Table1.xlsx-Table_S6-Interacted_proteins_between_potential_drug_targets_and_current_medications_targeting_proteins
Genes (6): CREB3L4 ENTPD1 FN1 LGALS3 MBL2 SHANK3

Column: Table1.xlsx-Table_S6-Unnamed_1
Genes (9): ABCB1 CCL2 ESR1 ESR2 GABRA4 GABRB3 LHCGR PGR SHBG
